Paper: PMC10240667
Source: Rummagene, which extracts columns of genes from supplementary tables. Genes are given as human symbols even where the study used another organism, and not in the table's order.

Column: jcav14p1282.nxml--3_1_Comparison_Between_the_Hapten_Non-Hapten_and_Control_Group
Genes (8): CCL3, CXCL8, IGF2BP1, IL10, IL13, IL17A, IL4, IL6
